Paper: PMC12128233
Gene lists read by software from the paper's tables and supplementary files (Rummagene). Names were converted to human gene symbols, whatever the organism studied; row order is not kept.

Column: 12885_2025_14357_MOESM2_ESM.xlsx-Sheet1-IGHG2
Genes (1719): NES, SERPINE2, KLRD1, KRT81, NFKB1, RERG, WFDC2, TNIP3, JAML, COL17A1, HAVCR2, PEPD, EPS8L1, LIPH, CLDN2, FOS, TNFAIP2, SERPINH1, CXCL13, STC2, MAOB, TMEM158, JDP2, PCSK2, PTX3, SERPINI1, GADD45B, MNS1, ARHGAP22, TGM2, MARCKS, ADAM8, FCN1, SEMA3A, MXRA5, COL6A2, ALDOB, WWTR1, SLC2A3, SELENOM, KRT8, CPEB4, TSC22D1, NUCB2, CEBPD, DLC1, SVEP1, CALB1, PTPRE, CTSK, TROAP, NRXN2, SPP1, ENAM, FGFBP2, KLRF1, CHN1, CYGB, CYBA, HSPA2, AGT, C5AR1, RASGRP3, SLC1A3, PDPN, SLC51B, TIMP2, ABL2, TM4SF5, HMGB2, IGFBP5, CENPF, HLA-DQA1, MAOA, CFD, THBS1, CD4, JSRP1, CSF1R, LAG3, VMP1, PRELP, MAD2L1, LAPTM5, CCL19, JUN, PTPRF, CCR10, VCAN, NR1H3, TOP2A, SNX10, CRACDL, SIGLEC12, CCDC71L, CEBPE, AHCYL2, PHGR1, GPX2, ALDH1A1, TNFRSF9, HSPB3, MISP, MXD1, GATA3, E2F8, FAM124A, ACTB, LIMCH1, GOLM1, CDCA7, PTP4A3, NAMPT, NRG1, ZDBF2, TEX14, FSCN1, ICOS, PGM2L1, KIR2DL4, EDIL3, DHRS11, PTCRA, F10, ADGRG1, ROBO2, DNAJC27, PLD4, SH2D6, CD163L1, RAB31, C1QB, SAT1, TCIM, SPARC, CCNB2, SPI1, ANGPTL7, RDH10, MRGPRF, CDK1, SLC7A7, PI3, WNT5A, ERLEC1, MKI67, CCM2L, AR, RHOD, MANF, CST7, GPA33, PLVAP, IKZF2, ETS2, PTGIS, SOX4, SUSD5, EDNRB, CGN, HLA-DOA, DES, FCGR1A, XBP1, COL6A1, OLFML2A, BICC1, KRT6A, SERPINA1, HERPUD1, CCR1, COL5A1, CTLA4, FCGBP, TPX2, CHST9, SPINK2, C7, SERPINB1, KYNU, SLC38A11, FNDC1, CDHR5, CPS1, TIMP3, ISLR, THBS4, OSCAR, IL22, KLRB1, HEPH, PCLO, GK, ELMOD1, RBBP8, CTSE, SERPINF1, NBL1, CTSL, ITGA8, RNF130, MERTK, SERPINB5, KIF14, SDC1, BMP2, EFNA1, CAV2, PAIP2B, RBMS3, SNAI2, CUX2, ST14, SOD2, SAA2, TPM2, SLAMF9, TNFSF10, DCN, TCHH, HSD11B2, CSF2RB, GLT8D2, COLEC10, FAM3B, WNT2, HES6, ADH1B, CA5A, FOXD3, CIBAR2, NR4A3, SPINK1, UBE2J1, RTKN2, CCL7, CLNK, GZMH, SLC9A3, FAT1, RNGTT, HSPA6, CCN5, TYMP, FOXF2, PRR16, SLPI, ZNF80, SLC15A3, ACKR3, EMP1, XCL2, KCNK2, LDB2, ARHGAP10, TMIGD3, MT2A, ETNK1, CLMP, MUC5B, LAMC2, CD247, COL6A3, CCDC3, TMEM47, PECAM1, IFNG, NPR1, CDH11, FLT4, LRP4, THY1, ATP1B1, CEACAM6, NUB1, SPAG4, TASL, CPVL, HSD17B2, ASAH1, H2AC11, HEY1, HEG1, C11orf86, NR2F2, RNF186, LOXL2, SLC4A4, KLF4, CD40, SPARCL1, ZNF683, L1CAM, ICAM1, ZNF891, MT1H, RERGL, CEP128, L1TD1, IGF1, DHRS2, ZNF536, LPL, IL10, CCL3L1, TFF1, CLDN23, SHISAL1, MCM3, IFI44L, AXL, SELP, NNMT, TP53I3, CXCL3, MAP1B, CAMK2N1, NID1, ODAPH, HSPB1, TNFSF4, FRMD4B, ADGRL3, COL4A2, SCT, PLA2G2D, H1-10, AHNAK2, MYH14, PLN, FBXO32, TM4SF4, IGFL2, KIR2DL3, COL18A1, VEGFA, MIER3, TCF7L1, FCN3, ACAN, ITGA2, KLK10, PDGFA, PALLD, PCDH17, CES2, FLRT2, CLDN16, ASPG, EPHB3, MGLL, STX11, FBP1, TACSTD2, PODXL, PDGFRB, ABCA4, SPHK1, CD177, HLA-DQA2, GZMA, PCDH9, PDK1, PMCH, HILPDA, ZBED2, SLC6A8, CAPG, SCX, MPZ, C11orf96, TAL1, SLC7A8, RUBCNL, IL1R1, H1-2, GPR65, INF2, TLL1, APOB, NAT8, MDK, CLIC3, H1-5, CA1, SLC67A1, COL21A1, ADAMTS5, CXCL1, CCRL2, AQP1, CCL26, GPM6B, CD300E, SIGLEC1, BNIP5, HJURP, H4C2, SULF1, GPR34, ADCY4, IL12B, PDIA4, TRIL, ARHGAP23, GLA, SERINC2, ARFGEF3, TCF7L2, NTRK2, MMP16, CD300LF, MAFF, SLAMF7, SESN3, MXRA8, ATF3, LGALS3, FRZB, SERPINA9, CAVIN2, TMEM176A, FHL1, FLNB, PLA2G2A, SCD, MSR1, SOX11, IL33R, DOCK4, RAB42, LGALSL, MT1E, GLT1D1, RBP1, ETV3, CFP, PLBD1, ANXA1, CRABP2, LRP1, CPE, BGN, SOCS3, MS4A4A, EFHD1, ADGRV1, PRIMA1, NRN1, DNAAF1, GPR183, THAP2, MITF, CD209, COL3A1, MUC12, ECM1, GATA2, HPGDS, CCDC8, MS4A12, ADGRL4, IER3, GPC6, GPR171, HIC1, SAMHD1, SIRPA, CDC42EP5, IFI27, TMEM54, CA12, S100A2, GUCA2B, RARRES2, SDCBP2, CERS6, PAPSS2, PTGDS, MOGAT3, CD72, COTL1, CCR7, PTHLH, C3, VSIG4, BCL2A1, CCND2, APLNR, OGN, CTSC, RASL12, TFPI, QPCT, RHOV, TTR, RHOBTB3, SMPD1, SHOX2, ITIH5, SORBS2, SYNPO2L, TGFB2, TPM1, AQP9, MDM2, TNFRSF17, H4C3, PTGER2, SMOC2, PMEPA1, CHP2, ARRDC4, TFEC, EDN1, HMCN1, CEACAM1, NCAPG, C5AR2, PCOLCE, RASSF4, CD48, RETN, CLEC10A, TNFSF15, TMEM59, ENOX1, APOC1, MRC1, ENTPD3, MFGE8, ISG15, C8G, DPEP3, CYB5D1, CCL23, CLSPN, XCL1, C16orf89, MAFB, MTIF3, PIM1, IL7R, LTB, PPP1R14D, REM1, COXFA4L2, FABP1, ALOX5AP, TMEM26, IGLL5, TIMP1, MCOLN2, COLEC11, CALD1, CYRIA, LRRC4C, LAMA2, CENPE, CH25H, SLC38A4, MTUS1, ELF3, LAMC1, PCNA, KANK2, COL5A2, GPNMB, CALCRL, GDNF, ITGA6, F3, SFRP2, PDE6G, PF4, H2BC11, PTTG1, HLA-DQB2, ADGRF1, FOXQ1, GADD45G, REG3A, ATAD5, MUC13, MGP, HHIP, OTOP2, RBPMS, TIGIT, SLC8A1, ITM2C, C1S, HRK, MATN2, BATF3, S100A4, EPAS1, ABCA1, EGR3, GZMK, CLEC11A, ANXA2, CYSRT1, COL11A1, NANOS1, GBP1, PRDM1, ELAVL4, SDC4, TMEM156, RAB9A, ITGA1, MRC2, LPP, PGM5, TMEM59L, PDE1A, KIF3C, KCNK1, CFH, ADM, PHEX, ADIRF, ZBTB10, FBLN1, SPON2, PELI1, CD24, LRRC19, IL1R2, CD34, FIBIN, IGSF21, ARHGEF15, TK1, COL14A1, TMPRSS4, DERL3, OASL, MADCAM1, SECTM1, TIMP4, IGFBP2, AK5, SCUBE1, IL13, IL1RN, MYBPC3, TINAGL1, SSR3, STAB1, RCAN2, HLA-DRA, GRIN1, CD1B, WARS1, CXCL6, PEG10, ACP5, CD79B, PRCP, CGA, AEBP1, SSTR2, TSPAN7, FOXC2, LDLRAD3, RND3, CDC42EP2, TYMS, SLC28A3, WSCD1, LEPR, HEPACAM2, RHOB, NFKBIA, ITPRID2, HBB, ANKRD28, CTSZ, GNG11, PREX2, CD1A, CLEC9A, PCK1, HBEGF, PLA2G7, CDHR2, LHFPL6, HDC, CLDN4, IDO1, PIGR, C1QA, CD9, BIRC3, CA9, LGR5, DST, HSPG2, PRF1, TYROBP, AGR2, LILRA4, IGFBP4, MUC4, FABP5, HK2, TUBB, SLCO2B1, FPR1, KRTAP3-3, ACKR1, KRT1, PMP22, YBX3, BASP1, IL1A, TSPAN1, CPXM1, RIMBP2, WFDC1, ID3, IL3RA, BCL2L14, SULT1A1, CXCL5, AHSP, GCSAML, PLAUR, ELANE, NPPC, IL2, PLS1, ECEL1, RHOC, PXDN, ZFHX4, TNFRSF1A, LHX6, ARC, PCDHB9, FPR2, TREML1, ANGPT1, PSAP, NOVA1, ATP1A2, S100A9, RASSF9, EXOC3L2, RANBP3L, ITGB8, FNIP2, TPRN, EPHA3, AGR3, CA4, ANXA3, EGR2, ADGRE2, EFEMP1, FAM162B, ZNF165, LY86, NFIA, FBN1, GNA15, BMPR1B, POU3F1, CDH1, PTGS2, STUM, PLAC8, CRTAM, TSHZ2, PLAAT3, ABHD17C, FAM167B, COL27A1, PTGER3, MYC, FBXL22, PDLIM3, DKK3, PKP3, GPR18, BIRC5, AQP8, FAT4, CACNG8, GPR20, POLR1F, LRRC17, DSP, DMXL2, PVALB, BEX3, RGS16, ASS1, PPARGC1A, CTH, CSPG4, RAB30, PROC, DPT, OTOGL, LDLRAD4, CD79A, SLCO2A1, IL21, CA2, C4BPA, RNASE6, P2RY13, DSTN, FKBP2, ACTA2, FSTL1, OLFM4, PCSK1, TPSAB1, TNF, ENTPD8, EGFL7, JAM2, CST6, SULT1B1, TRIM58, ANTXR1, CNN3, CCL5, MMP25, SYNPO2, KRT17, TPBGL, PLAC9, ARL4D, BNC2, BMP5, EMILIN1, ANPEP, TST, CTHRC1, XKR4, RAB7B, PCDH12, ADGRF5, ADAMTS4, CCDC80, DPP10, XDH, FXYD1, MMP2, S100A14, IGSF6, CD36, CCR6, PAX5, TACR1, EPCAM, CDA, PIM2, CD1E, RETNLB, HMMR, VSIG2, SNCG, TMIGD2, CD68, KIT, OGFRL1, LIMS1, MT1G, SFRP4, LSAMP, TAGLN, GULP1, GPR157, EMCN, NFKBID, FCGRT, HOPX, IL4I1, SLC43A2, ITGA5, TCL1A, GUCY1A1, CRYAB, SUCNR1, S100B, DPEP1, VMO1, FMOD, CLEC14A, LYVE1, TMCC3, CLIC2, PLP1, TRIM31, SEMA3D, LMO2, PLXNC1, MEDAG, SDS, TBC1D4, CD83, CDH2, NXPE1, TNFRSF4, ABCA8, ROBO4, NEB, TSPAN4, NOTCH3, INSM1, CDH6, EGFL6, LRRC15, PAPPA, MMP12, TRAF1, TNS1, GAL3ST4, GJA1, ZWINT, NFKBIZ, IRF4, CLU, GAST, DUSP4, LILRB5, MMRN1, INSC, OMD, SMPDL3A, LTBP4, KCNJ12, OTUD1, GNG12, CITED2, TMEM45B, CSTA, CHGB, PILRA, PCDH18, LUM, LAMP5, LAMB1, SNAPC1, MZB1, CPA3, LILRB2, MYO7B, CCN1, GRIA4, ABCG2, RAI14, NRXN1, MMP11, ADAP2, MCEMP1, MNDA, P2RY1, SPTBN1, C1orf162, RBM33, EMID1, MT1X, RGS2, TCF4, HSPB6, EBI3, CYBRD1, CSRP2, GZMB, PLCXD3, PTAFR, PPP1R1A, KRT86, BAMBI, TGFBI, CLEC4E, COL8A1, ITGA7, FOXP3, LGALS2, ANKRD33B, FHL5, NHERF2, SPINK4, SGK1, ALDH1A3, LIFR, RNASE2, ADH6, KLRC2, CDKN1C, CRISPLD1, CYTL1, EDNRA, COL5A3, HTRA1, DIO3, MUC17, CD22, ALOX5, ALDH2, RNF144B, TNFRSF18, HNF4A, ENPP2, RNASE1, GUCA2A, IL23A, CCL11, MS4A1, JUP, CCL24, PLEK, CEMIP, TMEM176B, CSKMT, DNASE1L3, MAL2, SSR4, TFPI2, NCF2, CAVIN3, TCF15, FUCA1, S100A11, ELN, ADGRG3, VEGFC, BACE2, SCEL, IFIT3, N4BP2, HLA-DRB1, CD207, FHL2, CCL13, TMEM238L, ADAMTS7, LGMN, CCNA2, IRAG2, KRT20, S100A10, LY6D, FCGR2B, PLTP, FOLR2, PALMD, CEP55, EPSTI1, CCDC81, SPCS2, ADAM15, HMCN2, NXN, CXCL16, RBM47, NUSAP1, ANKRD37, LOC102724971, EGLN3, LRTM3, GPR176, SH2B3, LGALS3BP, FAM3D, CASP5, SOST, CEACAM7, IGFBP6, REG1A, KCNJ2, SLN, MME, DSC2, FASLG, TMIGD1, VIM, CDH5, CD63, SLC11A1, TXN, CTSW, CD1C, ADAMTS1, TNNT1, PDE3A, TAMALIN, LOC102723407, SPINK5, SLC44A4, SERPING1, TIFAB, CSF1, NINJ1, CCL20, ATOX1, KIR3DL2, A2M, ART3, HSPA1L, CLEC7A, PHLDA3, CHI3L1, NR2F1, MUC2, PPIC, ZG16, COLEC12, HLX, RAMP2, S100P, TBC1D9, MMRN2, CNKSR3, LAIR2, S100A16, GNG4, MYBL2, LAMB3, EPS8, FTL, SIGLEC10, C1R, CCL18, LAMP3, HCK, UACA, AURKB, MARCKSL1, POF1B, CXCL8, SLC35F3, GNLY, FPR3, AREG, INSM2, CDX1, SLITRK5, OSR2, TM4SF18, TRIM38, TNFSF13B, IFIT2, CKB, ANGPTL2, PHLDA2, SIAH3, HAPLN1, NRP1, SPRY1, SLC18A2, IFITM3, KIAA0319L, ACTN1, MS4A2, ATP8B1, CSTB, COL4A1, SYAP1, HAS2, KCTD12, CLDN3, EFNB2, GUCY1B1, RARRES1, CCDC88A, DOC2B, HSPA1B, KLK1, PLSCR4, AOAH, COL1A2, MMP9, ADAMDEC1, FN1, PCDH10, SCARA5, DGKI, IL6, CCL4, COL19A1, IL2RA, RASD1, BMPER, PLAU, HSPA12B, GPRC5A, SGCD, SAA1, KDR, RASSF6, CXCL2, CST1, DUOX2, TRIB3, HRH2, FGF7, HSPA1A, CXCL9, PACSIN1, RUNX1T1, BOC, LRRC25, MT1M, EREG, LCN2, MEIOC, SPATS2L, XIRP1, GM2A, LTBP2, CCL22, DHRS9, ADAMTS6, ID4, ADCYAP1, CHRDL1, TIFA, HCAR2, CD160, TRIB1, LMO7, NABP1, SLC20A1, PAEP, TNFAIP6, CDH17, HEYL, APOD, IGFBP7, HPGD, HMGCS1, S100A12, CBY2, SLC40A1, CYYR1, NET1, MYL9, ICAM4, TMEM255B, MARCO, ATF5, PDE9A, ITGB2, TCEA3, ARHGAP29, PDK4, CTSG, IL1B, RHPN2, CACNA2D3, CRELD2, IRF8, SLC35F1, ENG, APOE, ID1, OLR1, MMP1, BHLHE40, CDH19, GJA4, CD8A, CD14, PTMS, CD80, C1QTNF1, EIF4E, CD69, SLC7A2, GSN, FCRL5, AOC3, CD93, MS4A6A, GPR84, HLA-DPA1, KRT19, ELAVL3, POGLUT1, IL17A, LIPA, CYBB, CXCL12, GREM1, LY6H, SERPINE1, TFF3, C1QC, LRRN3, CLDN5, NDRG1, LILRB3, PHACTR1, PRSS8, HES4, LITAF, FCER1G, TLR2, EGR1, LYZ, HHLA2, PSCA, RGL1, SEMA3F, DUSP5, ENHO, CXCR5, SCN7A, CXCL14, LTBP1, GAS1, C21orf58, AQP7, SRPX, PGF, NEUROG3, PTPRB, TXNIP, RCAN1, LOX, FTH1, BAIAP2L1, CLCA1, CNN1, PRDX4, CD74, DAB2, PCDH7, ABI3BP, NCAM2, GLRA3, FCER1A, MMP10, UPP1, PPP1R14A, BANK1, LAMA3, SLC37A2, SLC7A11, CREB3L1, JCHAIN, LGALS4, FSIP2, MB, NMB, PROS1, SPINT1, CTSH, FOLR3, CD27, NTHL1, IGFBP3, SELE, LYPD8, NPHS1, TUBB2B, MUC5AC, DEFA6, SHANK3, HSPA5, CAPN6, RAB20, PODN, CCL3, GFPT2, TMEM100, PLAT, TNXB, GIPC3, CLEC2B, GREM2, CRIP2, SEPTIN4, NRK, HSD3B2, DUSP6, PDE1C, CREB5, THBD, ACADS, HKDC1, CXCL11, SLC26A3, SLAMF8, LEFTY1, COMP, GPC3, CAV1, NOVA2, PDZK1IP1, NKG7, PAM, PLS3, GRN, SEC11C, LHFPL2, GNB4, CSRP1, SOX18, BMP2K, VPREB3, LGALS1, RPL3L, BTG2, SOD3, BMP4, LILRB4, HLA-DRB5, ADAMTSL3, PLXDC2, TMEM233, RHOJ, AKR1B10, CLEC5A, LMOD1, HLA-DMA, REG4, PALM, SFN, NUPR1, GDF15, SMIM22, CD38, CHST2, DLGAP5, FAM13A, DDR2, CSF2, PTCH1, SNORC, NRXN3, FERMT2, HYAL2, EMILIN2, CD300A, CMKLR1, ASGR1, FXYD3, SPCS3, CCNB1, SLC17A4, MGAT4C, G0S2, PADI2, FKBP11, IL27, CLTB, RASAL2, TAC3, STAT1, OR10A2, SLC26A2, S100A6, CTSB, COL15A1, MAMDC2, TVP23A, HLA-DQB1, BHLHE22, RSAD2, C20orf144, LAMA4, POU2AF1, NETO1, PLOD2, MYOCD, HSP90B1, SMPD3, TNFSF14, TUBA1B, LPAR4, MEP1A, GBP4, NSG1, TM4SF1, H1-3, LY9, CLEC4C, PDGFB, CCL4L2, F13A1, LAIR1, WNT7B, NTM, GABRA2, ASPM, PLEC, SELENBP1, SCN9A, MFAP4, PAGE5, PIKFYVE, SLC16A10, FBLN2, C2CD4B, IL13RA1, IL18, COL9A1, PRG4, LAMP1, LST1, GADD45A, CHODL, DEFB1, TNFRSF13C, MMP19, FOXF1, SULT1A2, NLRP3, AKAP12, GPR15LG, SPCS1, TMPRSS2, TSPAN8, HLA-DPB1, HPCAL4, PDLIM1, PLPP1, NFIB, ZNF385D, RNF150, ITLN1, FOXS1, CD163, CILP, CCN2, OSM, FOLH1, ATOH1, SLIT3, NRGN, ASPN, NUAK1, HMGCS2, SLC2A1, ADAMTS2, NTRK1, STC1, CCL2, EHD2, SYT10, DMKN, CMYA5, SOX9, MYLK, ACOD1, ZBP1, ACSL1, S100A8, C14orf180, SLC12A2, PROX1, HBA2, HLA-DMB, AOC1, IFI6, CCL8, ID2, DIO2, CRYBA4, GAS7, GEM, ATP6V0D2, RGS1, S100A13, NOS2, ST6GALNAC1, NID2, NEGR1, ITIH3, SH3PXD2A, LILRA5, FABP4, MYL2, CD248, RASIP1, IGL, CXCR6, HAS1, TTN, THBS2, CCDC178, LCN15, ALOX15B, PCSK1N, HES1, GRINA, H2AC6, DEFA5, DSG2, BCL7A, NOX4, VASN, ITGAX, TP53INP1, FLT1, ADCY5, LTC4S, CAVIN1, PSD3, NEXN, MCAM, TRPM5, VASH1, MYBL1, ALCAM, APP, EPHA2, CD86, AFAP1L1, CLCA4, MS4A7, PERP, GLDN, IL33, ABCA9, PSRC1, UGT2B17, CCL17, CHL1, STAP1, FAM107A, CD7, POSTN, ADGRB3, CACNA1A, H2BC9, HSPH1, LYN, PRDM8, FCGR3A, VWA1, FAM111B, ACTG2, KRT5, GTSE1, MPEG1, C1orf54, VCAM1, RGS13, SMIM14, CTSS, NRARP, GALNT5, SDF2L1, RAD51AP1, EFCC1, COL28A1, COL1A1, RHEX, MAP7D2, TIE1, TMEM150C, KCNMB4, BCAT1, TREM2, STMN2, INSIG1, CYP27A1, ANGPTL1, SLITRK6, AIF1, CCDC68, DUOXA2, MYH11, PKD1L3, PPIF, THSD7A, MYOT, KLF5, H3C8, SDC2, TM4SF20, PRSS3, FILIP1, CYP3A5, ITIH1, KRT18, F2RL3, REP15, SEMA3B, PRRG4, TGFB1I1, PDGFRA, C2CD4A, PKIB, C3AR1, FGL2, BCAM, PRTG, UBE2C, COL12A1, VWF, GLUL, SEL1L, PGAP1, SFRP1, ARL14, GGT5, CAMK1G, NPL, SELENOP, HMOX1, CEBPB, ECRG4, MALRD1, FUT3, CXCL10, DMBT1, SUGCT

Column: 12885_2025_14357_MOESM3_ESM.xlsx-Sheet1-cluster0
Genes (8): CD2, LTB, KLRB1, SPOCK2, TNFRSF4, IL7R, S100A4, NCOR2

Column: 12885_2025_14357_MOESM3_ESM.xlsx-Sheet1-cluster2
Genes (10): GNLY, GZMA, NKG7, CST7, CD8A, CCL4L2, GZMH, CCL5, GZMB, CCL4

Column: 12885_2025_14357_MOESM3_ESM.xlsx-Sheet1-cluster3
Genes (10): KRT18, MUC2, REG4, TSPAN8, AGR2, TFF1, SLC12A2, S100P, MUC5B, MKI67

Column: 12885_2025_14357_MOESM3_ESM.xlsx-Sheet1-cluster4
Genes (10): CD79A, HLA-DRB1, TNFRSF13C, CD74, CD83, VPREB3, BANK1, MS4A1, HLA-DRA, HLA-DPB1

Column: 12885_2025_14357_MOESM3_ESM.xlsx-Sheet1-cluster6
Genes (10): L1TD1, TCIM, PIGR, TFF3, PHGR1, ZG16, SPINK4, CLCA1, FCGBP, ITLN1

Column: 12885_2025_14357_MOESM3_ESM.xlsx-Sheet1-cluster7
Genes (10): CCL3, SPP1, EREG, CXCL2, APOE, C1QA, IL1B, CXCL8, LYZ, C1QB

Column: 12885_2025_14357_MOESM3_ESM.xlsx-Sheet1-cluster8
Genes (10): ACTA2, SPARCL1, LUM, COL1A2, TAGLN, COL3A1, MGP, IGFBP7, SPARC, COL1A1

Column: 12885_2025_14357_MOESM3_ESM.xlsx-Sheet1-cluster9
Genes (10): PHGR1, SLC26A3, TSPAN1, CLCA4, IFI27, KRT20, FABP1, FXYD3, GUCA2A, CEACAM7

Column: 12885_2025_14357_MOESM3_ESM.xlsx-Sheet1-cluster10
Genes (10): CLU, LTC4S, KIT, CPA3, SLC18A2, HPGDS, CTSG, GATA2, TPSAB1, MS4A2

Column: 12885_2025_14357_MOESM3_ESM.xlsx-Sheet1-cluster11
Genes (10): TOP2A, TUBB, HMGB2, TYMS, GNLY, TUBA1B, H4C3, MKI67, ASPM, CENPF

Column: 12885_2025_14357_MOESM4_ESM.xlsx-Sheet1-gene
Genes (1376): THEMIS, GPRC5A, PLA2G7, SPATS2, STAB1, RSL24D1, EIF1AY, APOBEC3G, SLC37A2, CCL5, TNF, TMEM156, HSP90AB1, SKAP1, MUC4, EXPH5, HEXIM1, IL33R, STK17B, PMP22, HSPA1B, IL7R, FAT1, TMEM258, RARRES2, NDFIP2, LYZ, FKBP5, TRPM4, FOXP1, DSP, FYN, SPRY1, ACTA2, JSRP1, ZNF165, SPARCL1, RPL10, APP, FTH1, RNF130, HLA-DQA1, SNX29, KCTD12, MYH11, MDM2, NR3C1, RPL18A, NCF2, HSPA1A, ZG16, RUBCNL, SNX3, CLEC2B, CALD1, HDC, RING1, MARCKSL1, HLA-DOA, PSMD1, MYL9, GUCY1A1, EIF1, IFNAR2, RPL19, COXFA4, RHOC, PTGDS, KLF9, SLC16A10, JUN, CTSC, CST7, CD79A, PIK3AP1, CAV2, LGALS2, COTL1, GOLM1, CD86, CXCR6, TXNDC11, COL5A2, RIPOR2, GPR171, ALDOB, AP1S2, NCOA3, MXD4, CD4, SEMA3B, LTC4S, JUP, USH1C, NR4A1, RECQL4, PSME1, BCAS4, ETS2, CENPF, TP53I3, TMPRSS2, GOLIM4, H3-3B, AAK1, CCND1, LLGL2, TNFAIP3, TNFSF10, TSPAN1, GRINA, UGT2B17, CRTAM, VCAN, LGALS3BP, FCGBP, RPS16, CD79B, MKI67, CD40, VIM, CAMK2N1, IGFBP6, RAB27A, SOD1, TP53INP1, SSR4, CRYAB, ADGRE2, MYH14, FSIP2, PIM2, LAT, MYO6, FCER1A, THBS1, SPAG4, RND3, CYP3A5, SMAP2, TMPRSS4, PAK1, PI3, ZFP36L1, SMIM22, CCND2, RAB31, PEBP1, MAOB, ANTXR1, HNF4A, KRT8, COL1A2, LITAF, NTRK1, TCF4, ACAP1, SPINT1, RPLP2, IER3, FRZB, RPN2, LIF, WARS1, HELLS, HSPA13, KLF2, MT1E, TNS1, PNOC, GPNMB, IL18, CIBAR2, CCR10, IRF4, SKAP2, PSAP, ATP2B1, TMEM208, NFKBIA, PIGR, CAVIN1, CTSK, KLK1, UCP2, CD48, STX7, CCR7, ACOT7, TNFRSF1B, RGS13, SPP1, MUC13, CCL3L1, SLAMF7, MZB1, DSC2, S100P, G0S2, SMCHD1, TXNDC15, CENPX, ATP2B4, COL14A1, EFNA1, PCK1, IFNG, CHPF, HOXB7, AREG, TIPARP, GUCA2A, GPR65, TOMM7, H4C3, WNK1, GABARAPL1, CAV1, CD9, SLC26A2, FAM107B, TYMP, PLPP2, SERPINA1, RALGPS2, PPDPF, KDM6B, ARHGEF6, PLCG2, RPL27, TENT5C, MFGE8, ALOX5, SAMHD1, RILPL2, MGLL, TNFAIP8, CDC42EP1, NCOR2, CA2, SMAD7, GAB1, MUC17, NET1, NBEAL2, MPEG1, GNA15, TSC22D3, BHLHE41, PHGR1, MAFB, CD44, SERPINB6, VWA5A, COL15A1, PPP6C, NUCB2, RPS12, CD22, TM4SF1, CSF2RB, SFT2D1, SKP1, B2M, SLC26A3, AQP9, RGS16, TAGLN, C3AR1, CD28, ABCA1, IFT57, CD247, GSTP1, CPEB4, CD53, CLCA1, DLC1, YWHAQ, CKAP4, RPS29, TPT1, ARID5A, ARPC3, CD3D, GPR183, GMPPB, FCRL5, CLPTM1L, ADH1B, IL18R1, RPL22L1, CXCL8, ABRACL, ELF3, S100A13, ZBTB1, CLCN3, PDIA6, GLIPR2, COL6A3, ANO9, RAB13, RABAC1, TNFRSF12A, CHDH, FLNA, UBB, FKBP2, EPAS1, JCHAIN, EPCAM, TNFRSF9, CNN3, AKNA, LAPTM5, CLEC7A, COL4A2, BCL2A1, RRBP1, ACSL4, HLA-DRB5, RPL23A, MISP, TMEM238, PLPP1, EIF2AK4, SPINK4, PTGER4, RPS27, PIK3IP1, GGT6, BLOC1S1, SLC6A8, LAMA4, PERP, CDC42BPA, ASS1, ACADS, SRM, FLNB, TNFSF13B, GPCPD1, SYAP1, IGFBP5, MRPS34, PARP1, LAMP1, CLNK, FKBP11, VPREB3, AGR2, DCN, TKT, RNF19A, UBE2N, HES4, LMO4, STAP1, TIMP2, TPP1, CEP128, MIB2, SPCS3, KRT18, MARCKS, BACE2, FXYD1, NHERF2, C1QB, CLEC10A, SP110, ELOB, TMEM176A, ATF3, HLA-DOB, IGF1, OSTF1, P2RY10, FPR3, CLIC1, VPS13A, MAPK6, TMEM131L, SOD3, ELF1, HLA-F, ICAM1, TMSB4X, DOK2, LAMB1, MAN1A1, ITGAL, HIF1A, POU2AF1, PLGRKT, FBXW7, AEBP1, RPL10A, KNOP1, RPS11, IGFBP4, VWF, CCR6, MAPK3, IGFBP7, COXFA4L2, PDE4D, KLRD1, TPSAB1, CD19, NFKBID, SLC7A5, SERPINH1, SSR3, CAVIN2, EMB, KDM4B, STING1, ATP8B4, ALG5, MANF, LST1, ARHGAP9, GPRIN3, NR2F1, TIMP1, LUM, LMNA, FAS, ZBTB10, CEBPD, NFKBIZ, GPR157, COL6A1, H2BC9, MDM4, YPEL5, MYC, UBE2J1, ITGA4, CAMLG, IKZF3, REG4, BSG, ANKRD13A, SYPL1, SFRP2, FASN, APBB1IP, CCDC88A, DDX5, CXCL3, UACA, SNX10, PTMS, MATK, GNG11, NAMPT, MARCO, TUBA4A, MTPN, BICDL2, TGFBI, NABP1, HYAL2, PRMT9, CPA3, COL6A2, JAK1, UBA52, HLA-DQA2, DIAPH2, KLHL6, NCOA4, SFN, TMEM243, ITM2B, EGFL7, SEC61B, LRMDA, TIGIT, TMEM54, MCM7, BHLHE40, CSF1, ORAI2, ITK, HLA-DMB, CTSH, DNAJC3, HDHD2, ICOS, MYCBP2, ZAP70, NFIB, GNS, MPST, RNASE6, REL, PLEK, TGM2, CKAP2, LIPA, VEGFA, CTSW, ITLN1, COMMD6, NID1, RBMS3, ABCC3, SLC24A3, STK4, ALDH2, SEC24A, NINJ1, AIM2, DYNC1H1, TXN, PIP4K2A, SLC25A44, LSM7, MLPH, CTSE, RHOB, CALM1, PLS3, REP15, DVL1, ACSL1, KLF5, PTGS1, GIMAP7, CXCL16, BRD2, DST, LTBP4, MYL12B, APOE, SLC12A2, ELL2, HEPH, CNOT6L, HLA-DQB1, MS4A7, PRDX4, GAPDH, PFKL, CLTB, CD74, CSRP1, PAX5, COX5B, RPL37, SYNE2, EPS8L3, CDX1, CRELD2, TFPI, SLC38A1, CD2, LIMA1, NKTR, BACH2, PGK1, ASPN, PTPN6, LILRB4, CD24, TMED10, EMID1, MIS18BP1, EVL, PYGB, CAVIN3, CTLA4, PAIP2B, KLF10, IL4I1, FCER2, SDF2L1, GPA33, SARAF, DSG2, HBEGF, SRSF7, MMP9, GMDS, RGS2, PIK3R1, SPOCK2, PDIA4, CELF2, MS4A12, PLAAT4, RPL27A, ATP6V0A2, LDLRAD4, SQSTM1, GADD45B, CLMP, MITF, ABCC4, ATP6AP2, SATB1, HPGDS, ZFHX3, PRDM1, YWHAB, CLDN4, SLC8A1, RPS20, FAU, RPL30, FRYL, IFI27, IDO1, ATP1B3, COL5A1, ST6GAL1, LYL1, SEL1L3, TPM1, GBP1, MAP7, CCL3, SCIMP, PTP4A3, JUNB, WWTR1, CTSZ, RCSD1, CCDC80, FSTL1, ARL4C, AMH, LCK, HSP90B1, SRGN, NSMCE1, PDCD4, GNG7, ENC1, UGDH, PRF1, CFH, POSTN, LTBR, INSIG1, CDK15, TRAP1, TMC5, DUSP1, CD320, TPM2, CORO1B, CPPED1, CA12, ARFGEF3, PLS1, PARVB, GSPT1, CD52, CXCR5, S100A14, HLA-DPB1, CRIP2, S100A16, TUBA1A, BRSK1, SBNO1, KRT20, CFD, SNX2, TIMP3, NOXO1, FXYD3, GATA3, SLCO2B1, PTGS2, RASAL3, ARHGDIB, APOC1, PTPRF, SPINK1, SERP1, CD6, SELENOK, LAPTM4A, EIF4E, CHST2, CD84, SLC20A1, CD7, ACTN1, RPL32, ATP5F1D, MS4A1, HLA-A, TCF7L2, ST6GALNAC4, PALLD, XDH, CCL4, FDFT1, MGAT1, GFPT1, SCPEP1, PLEKHA2, ADGRE5, CEBPB, PPP3CA, BTK, IL1RN, STXBP6, PLAT, PSMB9, PXDN, LY86, PGGHG, PTPN22, TRIM31, RASGEF1B, MMP12, SH3BGRL3, MFSD1, PAXX, PKM, C7, ARPC2, ARID5B, LAMC1, IRF8, ADAMTS1, EEF1B2, NBL1, GLIPR1, MS4A6A, RASSF4, PMAIP1, C1orf162, RPS4Y1, FCGR3A, OASL, PLXNC1, NLRP3, SELL, C1R, NUPR1, GDF15, GCSAML, CD37, SDCBP2, MNDA, ETS1, NR2F2, ID4, RPS15A, LAP3, GLUL, CCL2, TBC1D4, TPST2, C1QC, TRAM2, AKAP12, NICOL1, SIPA1L2, CTNND1, CD69, NFATC1, ITM2A, RPS14, EMP2, RPS7, CALCRL, CYBA, SRI, ZBTB20, MEI1, BEX4, RPL5, RPS27A, CHST12, CEACAM7, ARHGAP18, ZNF331, CD96, ARL14, THY1, CCL11, NFE2L3, CD38, SYK, TNFRSF17, FNDC3B, SEL1L, SYNE1, SOCS1, SULT1A1, RPS13, IKZF1, B4GALT3, SULT1B1, PLA2G2A, CORO1A, NNMT, SLBP, PECAM1, ORAI1, NFKB1, HERPUD1, LYAR, ALDH1A1, OSM, RASGRP2, BANK1, SAMD9, GPR15LG, FBLN1, EPS8L2, MS4A4A, HES6, RPS26, CYRIA, SULF1, CMC1, NDUFV2, HTRA1, MAPK1, FHL3, ZFP36L2, NFIC, LILRB2, KLRB1, CES2, ITM2C, HMGCS1, DNAAF1, TRIB1, LGMN, DMXL2, RAB30, GZMA, CLU, DKK3, GSN, SPTBN1, RPS21, SMYD3, MAP1B, CXCL9, CCN1, ENG, ADAMTS4, HSPA8, CKB, TFF1, FAM3D, CYTL1, FOS, AUTS2, TNFRSF13C, CREB3L2, EFNB2, CD99, AKAP13, SAT1, RPS28, ST14, RPL11, LSP1, CYC1, MMP19, TRAT1, CXCR4, COL4A1, MUC12, FN1, RPS25, NDUFB7, CD3G, CD81, CD83, MCL1, TAF1D, TNFRSF25, ECHS1, SAMSN1, C11orf96, HSPA5, INF2, TNFRSF18, EPHB3, MS4A2, TMEM59, ANKRD36C, KRT19, FBN1, FXYD5, IL6ST, KYNU, COL12A1, JUND, LCN2, GBP2, EMILIN2, CYB5D1, EZR, GZMB, FHL1, S1PR4, INSR, LAG3, CD47, ITGB2, CXCL2, SYTL3, PRDM2, HNRNPA2B1, XBP1, NDRG1, PLCE1, CHP2, SLC18A2, OGFRL1, MAL2, LCP1, SUN2, LGALS4, GATA2, EREG, IL1B, PRSS8, SCD, STK17A, S100A6, COL1A1, DDR2, AFF3, TACC1, DRAP1, ITGA6, LMAN1, CCL4L2, ABL2, AIF1, SELENBP1, KIT, BCAM, HSD11B2, TMEM154, CCN2, MLXIPL, CTSG, TIMM13, VCAM1, UVRAG, EAF2, TNFRSF4, PLVAP, ANXA5, MYLK, ARHGAP32, IGSF6, LAMB3, ATP5F1B, RPL9, BIN2, MIIP, KANK2, FYB1, THEMIS2, LGALS3, ATP1B1, FNDC3A, TRIM2, CLDN3, RPL21, NR4A2, ARMH1, DPT, DUSP5, MEF2C, BTG1, CMTM6, IGFBP2, RPS8, BCL11B, SPI1, S100A9, PADI2, SWAP70, UQCRC1, RPS10, DSTN, NRP1, BASP1, RHOBTB3, H1-0, CD14, SGK1, S100A8, CKLF, PPT1, CREM, ACTR3, GALNT12, ATP8B1, PTPN4, COL3A1, RBPJ, HCST, RLF, AOAH, NKG7, PPP1R12B, HLA-C, LEO1, TRIM38, BEX3, ABHD11, CERS6, IDS, ZKSCAN1, RASD1, ERLEC1, PTPRE, ADAP2, IFITM3, CSF1R, LIMS1, ISG20, TASL, PCLO, METRNL, SMIM14, PCDH17, SERPINB1, NRARP, DUSP16, ANKRD28, SPCS1, EDN1, SETBP1, ITGA1, CEACAM6, DUSP2, RASSF2, PBXIP1, CTSL, PLXDC2, S100A10, BLK, MUC2, PRNP, TSC22D1, HLA-DMA, ZC3H12D, RGS1, ETNK1, SLIT3, RPL13A, SPCS2, KRTCAP2, SLC40A1, C3, CD63, TOP2A, LY9, DCK, CREBRF, PER1, SLA, SEC11C, MYADM, PHLDA2, GPSM3, GZMK, EIF3B, MSN, ADAM15, RBP1, SLC39A5, ADIRF, AOC1, CEMIP2, DYNC2I2, TYROBP, S100A4, CCSER2, DAPP1, CMIP, ASAH1, PDE3B, COL18A1, CTSS, CDHR5, POLR1F, ERN2, MANEA, RPLP1, PPP1R2, APOBR, IL1A, HSPG2, CDC42EP5, ST6GALNAC1, LYN, CDH17, RNF213, RPS18, PLAC9, ENO1, CDC42EP3, RPS6, CLEC2D, KDELR1, BGN, PPP1R1B, KLF4, C1QA, UBE2S, HES1, B4GALNT2, TLK1, CD3E, DYNLL1, BCAT1, ELMO3, SPEN, GRN, TMEM176B, AHCYL1, RHEX, OLR1, MPP1, SDC4, TFF3, NXPE1, ATP6V1F, CBLB, LHFPL6, LCP2, HLA-B, GPR35, F13A1, C21orf91, ATP5ME, POU2F2, SELENOP, SPINK2, PPIC, PKIB, RASGRP1, SERINC2, CTBP2, LTB, CD8A, IER5L, DHX36, CD68, ACTB, CD93, TNIK, CHCHD10, SH2B3, VWA1, TTC39C, IL13, IL2RB, LDHB, HECA, SESN3, NOTCH3, RGS19, SLFN5, MGP, ATP6V0B, GZMH, GZMM, GALNT6, SH2D2A, TCIM, BMP2K, S100A11, RAP1A, HSPD1, ZBP1, SLC4A4, RORA, GPX2, HSPA2, FBXW5, ATAD5, CAPG, A2M, L1TD1, P4HB, SERPINF1, BIRC3, MMP2, FTL, CDKN1B, RABL6, HLA-DPA1, DUSP4, SOX4, CKS2, PLXNB2, SMC1A, MUC5B, FABP1, ACER3, PDGFRA, PARP8, MBOAT7, UBE2B, PIKFYVE, IRAG2, TNFAIP2, H1-10, GNLY, TAMALIN, FOSL2, CEACAM1, TANK, NR4A3, SLC2A3, ADAM28, RBM47, EGR1, ITGAX, SDC1, HOPX, LDHA, CXCL14, HLA-E, P2RY14, SERPING1, EMILIN1, CGN, DERL3, ANXA2, ID2, STX11, SELENOS, FCMR, LPP, RNF125, ITIH5, PDK1, CLCA4, VIL1, SLA2, WIPF1, ZC3HAV1, RPS23, EPB41, ACP5, TLN1, SELENOM, PDE7A, CDX2, FDPS, SP140, PARP14, DDAH2, DGAT1, ACADVL, SEC11A, CSRP2, FOSB, RGCC, RUNX3, PDCL3, MRC1, YBX3, CYTIP, C5AR1, MYL12A, FBP1, C1S, ITGAE, NES, MATN2, ID3, PPP1R14A, COL27A1, HPGD, GMFG, ARL6IP5, PPIF, ANKRD12, GADD45GIP1, RBBP8, CARD16, CDH1, PRSS3, GLA, PHLDA1, MCAM, CYBB, ADA2, RAB32, CCL20, SLC44A4, TLE4, NCK2, PNRC1, SLC45A3, RPSA, GPR174, ARL5B, EGR3, MXRA5, ALOX5AP, SDCBP, FAM3B, CD163, RPS5, ABHD17A, LY96, LGALS1, EIF2AK3, HCLS1, FGL2, EBF1, TSPAN8, BST2, EID1, RGS10, DUSP6, SKIL, RPL34, THBD, RPS3, CCDC50, CPVL, RBM38, ATP2C2, SH3BP5, ADCYAP1, TRAM1, SPARC, PREX1, NAA50, TCEA3, NFIA, HSPB1, DDX21, POF1B, SOCS3, ANPEP, PKP3, RAC2, RAPGEF2, TST, SHROOM3, HLA-DRA, FCGRT, LAT2, SVOPL, SOX9, ANXA1, HMGCS2, ID1, RPS3A, LPCAT2, FCHSD2, RHOH, SLC9A3, PLAC8, HLA-DRB1, PTPRC, AFDN

Column: 12885_2025_14357_MOESM5_ESM.xlsx-Sheet1-id
Genes (8): FDFT1, EMP2, CD24, VIL1, ETS2, INF2, LGALS4, AMH
